Paper: PMC8805219
Gene lists read by software from the paper's tables and supplementary files (Rummagene). Names were converted to human gene symbols, whatever the organism studied; row order is not kept.

Column: v1.xml-TABLE_2-Target
Genes (6): GAPDH, IFNG, IL10, IL12A, TGFB1, TNF
